Paper: PMC12135887
Source: Rummagene, which extracts columns of genes from supplementary tables. Genes are given as human symbols even where the study used another organism, and not in the table's order.

Column: CTM2-15-e70346-s001.xlsx-Supplementary_Table_S2-Supplementary_Table_S2_List_of_the_1594_EV_proteins_identified_in_the_present_study_by_nanoLC-MS_MS
Genes (1593): KRT76, XPO1, UACA, HSPH1, RAB37, VDAC1, NAPG, PECAM1, SLC25A6, SERPINA10, PRKAR2A, COL1A1, TAOK3, ATP5MF-PTCD1, PIK3CG, GSTM3, USP5, LMAN1, LASP1, PAFAH1B1, STT3A, RGS6, HLA-B, PSMA1, THBS3, ATP5IF1, TREML1, PRKCQ, PGAM4, AGL, KPNA6, DNAJA1, STOML2, TSC22D4, FN3K, USP15, GSN, HSPA4, TKFC, PPP3CA, CYB5R1, PFN1, ADK, DOK2, RTN3, SOD2, NSFL1C, DCD, UBA7, ESYT2, PRDX5, TPM2, PPM1F, EEF1A1, STK26, EIF4A2, CRKL, NIT2, SSC5D, STRN4, DBN1, NAPA, PEBP1, PKN1, RAP1A, TPP1, SEC24C, TUBB4A, SEC13, CANX, CD226, SH3BGRL2, GLO1, KRT77, INPP5A, BIN2, PYGM, PSMD9, KRT16, SUCLG1, KRT6B, ADSL, MOB1A, LYPLA1, ERBIN, COPS4, LOC110384692, CLIC4, AP2S1, KPNA4, GP6, CFHR1, ADD2, MYL6, CAPNS1, IDH2, CAPN1, ORAI1, SNAP23, SH3GLB1, DSTN, TMED5, PLXNB2, BLMH, FAM162A, LSM2, EPS15L1, KRT7, AKR7A2, KRT23, USO1, COPE, STK39, CALU, TAGLN3, RAB6A, PSMD14, KNG1, MAPKAPK3, RAB5C, LIMD1, ATRN, MAVS, NUCB1, CALM2, EHD1, FNTA, CAPN2, ARHGAP1, TRIM25, UBE2L3, ABCB8, CSE1L, STXBP1, ERLIN2, PDIA4, TXNDC12, DNM2, TRIP10, CAPZA2, RAB4A, FERMT3, EEF1G, MBLAC2, EIF4G1, WDR44, NCK2, LTBP1, UQCR10, MASP1, F13B, NDUFS3, LBP, SPTBN2, TAOK1, MYDGF, MICAL1, GSTO1, TARS1, VWF, WASF2, MACF1, PGD, CRYL1, KGD4, UBR4, ANXA1, PACSIN2, PSMC6, NMT1, LAMP2, SARS1, ETF1, C6, USP47, SNX12, ARL1, GP1BB, FBLN1, F11, PTBP1, NCKAP1, LOC102724023, SERPINH1, ALOX12, GGH, TUBA1A, CAMP, TF, CA1, TOMM20, LZIC, VCAN, HARS1, PTPRA, HNRNPF, APCS, F2, UBA52, MAOB, ATP5F1A, CORO1C, DOK1, CASP3, APP, RAB38, DNAJB11, TSN, CORO1A, COL6A1, PGK1, GPX1, SELENOP, SERPINA5, CCT6A, PRTFDC1, RGS10, ARL3, BLVRA, ITIH2, SLC44A1, CAD, ETFB, VCL, TOMM70, YWHAQ, GSR, PPP1R14A, GSTM2, RRBP1, DENND3, SLC25A5, ATP5PB, PPP2CB, REEP5, EPB42, HSDL1, ECH1, ACTR1A, ARHGAP17, RCN2, ARL8A, ACTR3, SLC25A3, STK4, TRPC6, ATP6V1H, ARMCX3, AMPD2, PTPN11, GYG1, KRT12, VASP, MMRN1, LGALS3BP, SERPINB1, RELN, PCYOX1, TPD52L2, IRAG1, CALR, ATP6V0A1, PRPS1, SRP72, SEC62, ANXA5, MT-CO2, SERPINB6, WAS, RABGAP1, HTT, FLOT2, ITIH3, DECR1, NUCB2, PPA1, NAXE, STMN1, ACAT1, PSMB8, CNST, DAAM1, RPS12, PSMA3, PFDN2, PITHD1, MYO18A, XPNPEP1, VPS37A, KRT15, C1QA, AP1B1, ZNF185, SLC4A1, EPS15, ECE1, KRT14, SPTBN1, KRT73, KALRN, GUCY1B1, APOM, CD36, RAP2B, PMVK, RALB, ARCN1, HEXB, KRT17, SLC25A15, SULT1A4, GLIPR2, RHCE, SLC9A1, HNRNPK, ITPR2, ACTB, EML2, NCSTN, CLTC, CPNE3, PSMD11, CMTM5, CA2, SERPINE2, UBA6, THBS4, C1QB, ITIH1, PYGL, IQGAP1, COPZ1, TCP1, RAB4B, ABCF1, PTP4A1, CCT2, EEF1D, COTL1, TMEM109, ROCK1, TUBB1, MYCT1, HSPB1, CTTN, MTAP, CMPK1, AP2A1, MTHFS, MTDH, TPM1, CSK, SHMT2, RABGAP1L, PIK3R1, OIT3, SKAP2, IPO7, PGRMC1, LAMC1, CHMP2A, FGA, C4BPB, FHOD1, KRT2, GLB1, MAPRE1, DDRGK1, SAR1A, KRT9, NSF, PROS1, COPS8, MDH1, KIF2A, GPI, SFXN3, NCK1, PSMD2, NUDT2, H2AX, PPIF, SUMO4, RGCC, UROD, STXBP3, LAT, OTUB1, CMIP, CS, SPCS2, ENPP4, RAD23A, SVEP1, GOT1, NRBP1, NDUFS1, SBDS, KTN1, WASF3, BCAS1, COL6A3, MAN2A1, LUM, PPP1CC, SLK, GIPC3, SERPINC1, HM13, VPS13C, ARRB1, LTF, HADH, ARPC1B, TUBA1C, PGM1, SEPTIN2, TYMP, KIF5B, SFN, GLRX3, ACTR2, ACO2, MARS1, PARVB, LRRFIP1, AFM, GDI2, PDE5A, CYCS, PPP2R2A, PON1, MTOR, GRHPR, ARPC4, CUL3, VDAC2, GTPBP2, S100A6, HLA-E, LPP, TTC27, FLII, KRT80, CSRP1, ATAD3A, C3, GAK, ALDH16A1, MYL9, H1-2, MGLL, PSMD7, RHOF, MICU1, LRRFIP2, PEDS1-UBE2V1, HRG, ARHGAP6, SEPTIN7, FLOT1, NAP1L1, PSMC4, ANPEP, TST, ATIC, KRT31, DNAJC3, STON2, HSD17B12, TBCB, CNPY3, DYNC1I2, FGG, SNX5, M6PR, GSPT1, CHID1, DDB1, STK10, FLNB, AP1M1, ITGA6, APOF, GRIPAP1, EXOC4, CD84, CNPY2, GANAB, PPIAL4A, ECM1, PRDX6, PANX1, CYFIP1, FH, GP9, NDUFA10, PSMB3, ST13, TMED9, APOA5, TMOD3, DLD, FGB, PSMB6, EPHX2, STIM1, GP5, NT5C2, EEF2, DNAJB6, PTPN1, F8, LGALS7, CDC50A, HNRNPA2B1, SEPTIN9, CD2AP, CLTB, RAB5B, SAA2-SAA4, ARPC5L, PDIA3, PSMB7, NID1, PRSS1, SLC16A3, DAPP1, SDC4, LAMTOR2, UNC45A, BID, PCBP2, TSPAN33, NME1, YES1, SEPTIN11, GUCY1A1, ARPC2, SLC2A3, OGDH, HBA1, CCL5, HYOU1, HPX, CHMP5, CASP6, IRAK4, STAT5A, SELENOF, VIM, PSMC3, ICAM2, MTPN, BCHE, H2AC16, RRAS, UBE2M, SERPINF1, CD47, CAPZB, WDR11, TOM1L2, TXNRD1, GSTK1, DLGAP4, PDHA1, APOL1, KRT78, HSPG2, ATP2C1, SYK, PSMD12, PDCD6IP, MAPK1, POTEJ, MAPK14, RAP1GAP2, NT5C3A, CPN1, UXS1, SLAIN2, F11R, ZMPSTE24, GGCT, CFHR3, RTRAF, KRT37, FASN, MYH10, INF2, CIAPIN1, CLTA, ARG1, ABCE1, TUBB3, NPLOC4, SCRN1, ATP5F1B, DAB2, PPP2R1A, RHOG, PREP, PTPN6, RPN2, INPP5D, HSPE1-MOB4, TUBA4A, ATP2A3, PRKG1, RAP1GDS1, GET3, RTCA, SNCA, DLST, MINDY1, PTPRC, CD5L, TFRC, RAB8A, PRKAR1B, RUVBL1, SERPINF2, F13A1, DMTN, ACSS1, GRK2, SEMA4D, VAPB, CIRBP, LAMP1, P4HB, LDHB, CD109, RDX, PPP6C, ESD, PIP4K2A, RPN1, GLOD4, TPT1, CALML5, DSP, STRN, NBEA, FERMT1, VPS35, LPA, SPTB, FTH1, PPP1CB, ASAP2, ATP2B1, TMX1, ABHD16A, ATE1, SNX2, SERPINB12, P2RX1, CNDP2, CDC37, ARF1, ACADVL, SCCPDH, STAT3, ACSL5, MAP2K3, MOB4, LMAN2, CCT7, FHL1, GARS1, COPA, C1QBP, CLIP1, VDAC3, ESYT1, PGLYRP2, EMD, TBC1D10B, TNPO3, CLIP2, CALD1, GNAT3, RASGRP2, CHMP1B, PLXNA4, TTC1, HAGH, MPP1, RAB11A, QDPR, GPX4, UBE2J1, RAB8B, TMED2, DNAJA2, YWHAZ, AGT, CD9, GRAP2, XPO7, PPP1CA, KRT82, SCAMP2, PCSK6, CD151, YWHAB, EIF3E, DMXL2, MYO1C, ACP1, RAB27B, TBC1D13, TRAPPC3, VPS26C, DDX1, PNKD, NMNAT3, EIF2S1, C2CD5, BLVRB, CLDN3, INPP5B, GAPVD1, RHEB, PROSER2, ITGB1, TUBA8, STIP1, SYTL4, ANXA7, HP, VAV1, TTR, RUVBL2, LRRC32, MYO5A, TMSB4X, PDLIM5, SEC31A, TMEM43, APOB, PAK2, MYH11, ACO1, TC2N, IDH1, TLN1, MYLK, FN1, ASL, EIF3H, RAB13, CCT5, KIF13B, GPLD1, RAP1B, RHOB, SDHB, COLEC10, UBE2N, FAH, CD82, PSMC1, MYH9, S100A4, H1-5, YWHAE, CAMK1, KRT1, OSTF1, HSPE1, SSBP1, CASP14, IST1, SERPINB9, RAB2A, TXNDC5, ORM2, SAA1, ETFA, UGP2, ENSA, MDH2, COMP, PRG4, ITIH4, TMX3, NCKAP1L, PDHB, PPIAL4H, RAB11FIP3, AP2B1, SAMM50, RNH1, PCMT1, PSMA2, COPS6, GNAI2, AGPS, AP3D1, UBE2V2, DDX6, APOH, PRKCB, HSP90B1, SAR1B, F5, CAPZA1, GNB4, HSPA8, CLU, KRT4, TPM4, PZP, COPG2, SNAP29, LRBA, EIF4B, APOC1, YOD1, GMFG, EIF3M, CHCHD3, BANK1, UBE2L5, PSTPIP2, HLA-A, RABEP1, EHD4, COASY, LTA4H, MPIG6B, SLC44A2, EIF2S2, NUDT3, BSG, HCLS1, PYGB, TUBA3D, ARHGDIA, DSG1, DSC1, UBASH3B, VPS13A, ITGB3, APMAP, TAP1, RARS1, APOA2, MADD, LGALSL, PABPC1, TSNAX, ARPC3, PPIA, NEXN, EEA1, S100A8, PIGR, KRT86, SEC23A, LDHA, ABI1, BPGM, OLA1, ARL8B, SERBP1, TGFB1, STXBP5, SPTA1, NRGN, CKAP5, ANXA3, CFI, PGLS, NECAP2, C7, PGAM1, CAST, GCLM, RASA1, EIF3B, GRB2, ACOX1, ANXA6, C1QC, MYO9B, PHKB, SAA2, VPS26B, LAP3, ATP8A1, ACTC1, HEBP1, RHOA, APOD, LRG1, NAE1, PPCS, HCK, BTK, PCYOX1L, YARS1, PRKAR2B, SRI, HNRNPH1, DUSP3, RHOC, TBXAS1, PRDX2, TFG, CPT1A, RAB11B, USP14, MAP4, C1RL, USP9X, ALDH6A1, DPYSL2, SEPTIN6, GDI1, TPP2, RENBP, SERPINA1, RDH11, PDAP1, FARSA, GNAI3, C2, MYH14, APOA4, GPX3, ALDH9A1, CYRIB, IQGAP2, PHB2, UBE2O, MSN, PLXDC2, MTHFD1, TPI1, WARS1, UTRN, PICALM, STAM, SERPINA4, DNAH6, DCTN3, VIL1, CDC42BPB, KRT33B, ROCK2, ANXA4, SPTAN1, CYB5B, ATP5PD, ACSL4, PPP1R9B, ACOT7, SYNCRIP, GNA13, ANGPT1, KPNB1, EMILIN1, AGPAT1, PRDX1, ZZEF1, GYS1, STAT5B, LIMA1, ADD3, OPA1, ATP5F1C, HDAC6, TXNL1, KIAA0513, PRDX4, PKHD1, PSMB10, NME1-NME2, APLP2, ITGA2B, ADAM10, HPRT1, IDH3A, TSPAN14, ALDOA, RAB5A, DCTN2, KPNA1, APPL2, AHCYL1, KPNA3, MAPRE2, DHRS7B, MPST, SEPTIN5, CLINT1, CORO1B, GLUD1, PFDN6, PARK7, A1BG, C1orf198, JAM3, DCUN1D1, PPP3R1, MTM1, CA13, TRIM58, C5, AKR1A1, AK3, FKBP3, H1-4, AK2, TGFB1I1, UBA3, DDAH2, ATP6V1C1, LRPPRC, SH3BGRL3, COPS2, GABARAPL2, RAD23B, PRDX3, DGKG, MCTS1, HBG2, PACS1, CFL1, VPS28, C1QTNF3, PSMD8, ENO1, PSAP, STAM2, HSP90AA1, PPIB, CNN2, BAG5, STXBP2, COPB1, CNP, ACTR1B, SLC9A9, CALHM5, STX11, CCT3, TMED10, BROX, DIAPH1, KRT13, PHB1, ITPR1, CTSC, COL1A2, CAT, HBD, CAVIN2, VPS25, PSMB4, TRAP1, LGALS1, RAB3GAP2, DARS1, SNX3, EIF4E, PLG, ARPC5, CYTH2, PTPRJ, ATP6V1A, VTA1, PGK2, GSTP1, VCP, PSMD4, FLG, GAPDH, LETM1, C8B, FKBP2, NRDC, AHCY, ATL1, LIMS1, LCP2, APOC4, EEF1B2, CTSA, AZGP1, EIF1AX, ABCC4, CYB5R3, FLG2, HSP90AB1, ACTA1, ATL3, AKR1B1, TNPO1, PFKP, DDX19A, NDUFA9, ARPC1A, HK1, ECHS1, PLEKHO2, ANXA11, LYN, APOE, APOC3, PSMD13, PITPNB, ARHGAP18, PLCB3, TUBB8, PRKCD, CXCR4, EGF, RAB32, DBNL, PRKAR1A, SERPINB3, PSMA7, HADHA, SACM1L, NBEAL2, CCT4, CPNE1, MTSS1, CCS, TMSB10, APOC2, PF4, RAB6B, PSMD3, EFNB1, HADHB, PGM2, UNC13D, S100A9, GNB2, RTN4, C4B, CSNK2A1, INPP4B, ATP2A2, ASAP1, RAB3C, STK3, DTD1, ALDH1A1, STRAP, TANGO2, UQCRC1, CRACD, STK38, CRLF3, TNC, SERPIND1, GBE1, PRUNE1, SLMAP, ISOC1, PNP, ALB, C4BPA, PPBP, PPP1R7, DCTN4, RBP4, HACD3, GSK3B, ADIPOQ, MBL2, AMBP, FCN2, PRKCSH, CFHR2, STT3B, AP1G1, TUBB, RAC1, MICOS13, RAB10, PA2G4, PSMD6, DPP3, BAX, RAB7A, SND1, AARS1, ATP5MG, TACC1, PDLIM1, XPOT, SUCLA2, GSS, ADD1, CPN2, DHRS7, LCP1, ASAH1, CBR1, GNAZ, TMEM40, HPCAL1, SDCBP, APOA1, PDE3A, ESAM, PLPBP, RELCH, HSPD1, DCTN1, STK24, JUP, PSMC5, CFH, ZYX, RAB14, ENDOD1, ATP5PO, AP3M1, NAP1L4, RSU1, GNAQ, TOR4A, ATP5F1D, OXCT1, PSMB1, ACTN1, KLC1, PPA2, KRT19, GC, ERP44, MTHFR, TMT1A, CHMP6, SLFN14, WDR1, PDLIM7, FAM107B, STOM, DOCK10, MAP2K1, NIPSNAP3A, ACSL1, ITGA2, DNM1L, RAB21, PSMA4, UFD1, EIF4H, PRKACA, MAPKAPK2, LY6G6F-LY6G6D, PDIA5, GOT2, HBB, CDS2, FLNC, TUBB6, FCN3, ACTN4, GP1BA, CFB, CACYBP, PLCB2, PSMA5, CLIC1, ORM1, UQCRC2, ALAD, AP2A2, EHD3, POF1B, TUBAL3, ALDOC, CAB39, MAGT1, FERMT2, COPG1, NARS1, PRKACB, RP2, SCP2, ANK1, ARR3, SH3BGRL, MVP, IMMT, EPB41, PF4V1, PTPN12, SPARC, H4C8, VPS4B, ACTN3, PDCD6, IMPA1, PGAM2, PRKCA, SH3GL1, HMGCL, TXN, PLGRKT, SRGN, CLDN5, SMTN, VWA5A, AP3B1, SSR1, KRT85, ADH5, KRT5, FYB1, HSPA5, HSD17B10, ME1, TBC1D15, RARRES2, NCALD, DOK3, AP2M1, ABCB6, MLEC, SEC22B, KRAS, FGD3, DDT, TMED4, EIF5A, NNT, VTN, CTSW, SERPINA3, UBA1, ATP6V1B2, ITGAV, TMEM63A, HSD17B4, NUDT5, SELP, PTGES3, RTN1, HOOK3, G6PD, COPB2, KRT6C, FCER1G, SERPING1, DNAJB1, ATP6V1E1, TBCA, MYL12A, PSMA6, ACP2, IPO5, SKP1, KRT10, GNB1, PFKL, LOC102723407, SLC25A11, FKBP1A, NID2, CAP1, IPO9, PLIN3, JCHAIN, PDCD10, HPR, UBE2K, DDX3X, TM9SF2, GGPS1, ARF6, RTN2, ERAP1, RGS18, PSME1, PPP1R12A, CD46, GNAS, STX4, PAFAH1B2, PRRC1, VPS37B, RAB18, RAB35, TWF2, TUFM, TNIK, BICD2, ACAT2, HDHD2, PTGS1, CERS2, STK25, TAGLN2, STAT1, CCT8, HLA-C, PURA, IKBKG, YWHAG, ANXA2, CD63, HPSE, VAMP7, MTMR12, SRC, SNX9, HSPA9, PRPSAP2, HSD17B11, ANO6, NHERF1, CRK, GMFB, C8A, ARL6IP5, RAB1A, PDIA6, ARHGAP45, VBP1, GMPR, UQCRFS1, RAB1B, PAICS, DNM3, CASS4, DDOST, ARHGEF7, SQOR, CAND1, CP, ITGB5, CLEC1B, SLC2A1, TUBB2A, HIBCH, KRT6A, EIF2S3B, APRT, EIF3A, CETP, RANBP1, HSPA6, FIS1, SERPINE1, ILK, MANF, TJP2, COMT, S100A7, EMC2, PLCG2, ARF4, PKM, F2RL3, TKT, RALA, RASA3, AP1S1, TPM3, IGFALS, PLEC, ERP29, ACTBL2, GART, H2BC17, ABHD14B, CSTA, EZR, ABHD10, DNM1, IGLL5, TALDO1, ACOT9, DYNC1H1, BSDC1, SOD1, ELOB, SBSN, PSMB2, EIF2B1, SFXN1, RUFY1, A2M, DUS4L-BCAP29, EIF4G2, GSTM4, PGRMC2, SURF4, FGFR1OP2, COX4I1, ACLY, UQCRB, DOCK8, ENO2, AHCYL2, SNX6, ME2, MAGED2, COLEC11, EIF4A1, TUBB4B, TSG101, DDX3Y, PLA2G7, FCGBP, MESD, NLRX1, PLTP, FRMD4B, PSMD1, MPDU1, SCFD1, MAPK3, HSPA1A, GPD2, LGMN, PLS3, STX7, ARF5, DAG1, ADCY6, C9, LRRC59, COPS3, CTSD, RAC2, SIAE, CDV3, H1-3, PFKM, CSNK2A2, AIFM1, PRPSAP1, ARAP1, COPS5, FLNA, FYN, VSIR, LY6G6F, PLEK, C1S, C1R, B2M, TGFBI, CFP, HECTD3, BCAP31, OSBP, OXSR1, AHSA1, DNAJB2, PCBP1, THBS1, YWHAH, FCN1, NACA, PSMC2, LDLRAP1, VAPA, FABP5, GNG11, PTPA, TSPAN9, UGGT1, DCXR, GK, SNTB1, SPCS3, ATP1A1, SUGT1, AHSG, DERA, AP1S2, PSME2, ARHGDIB, NHLRC2, CDC42, FKBP15, ACADM, AK1, NPEPPS

Column: CTM2-15-e70346-s001.xlsx-Supplementary_Table_S9-Supplementary_Table_S9_EV_Proteins_showing_significant_correlations_with_ME_CFS_specific_symptoms_R_0_8_q-value_0_1_related_to_Figures_6A-C
Genes (13): PDIA4, NME1, ERP29, PYGL, HSPA5, TXNDC5, UGGT1, MAPK14, KTN1, SERPINF1, FCN2, CA2, PPIB
